Paper: PMC12182767
Gene lists read by software from the paper's tables and supplementary files (Rummagene). Names were converted to human gene symbols, whatever the organism studied; row order is not kept.

Column: mmc1.docx-13-a
Genes (8): CWF19L1 GALNT2 PLEKHO1 RASA3 SEC24A SORT1 ZNF175 ZNF589
